Paper: PMC10836680 (part 3 of 5)
Gene lists read by software from the paper's tables and supplementary files (Rummagene). Names were converted to human gene symbols, whatever the organism studied; row order is not kept.

Column: pone.0296511.s005.xlsx-BRCA_vs_Lung-HugoSymbol
Genes (647): AAGAB ACHE ACKR1 ACKR2 ACVR1 ADAM2 ADCY2 ADM2 ADRB1 ADRB2 ADRM1 AFP AGR3 AGRP AGTR1 AGTR2 AKAP5 ALCAM ANO2 AP2B1 AP2M1 AP2S1 APH1A APOE ARC ARRB2 ASGR1 ASXL2 ATAD1 ATAD2 AZIN2 B3GALT5 BCAM BCL10 BECN2 BID BMP10 BMP3 BMP5 BMP6 BMX BSG BTLA C1QBP C5AR1 CA6 CA9 CALCA CALCR CALR CASR CBLN1 CCKAR CCKBR CCL13 CCL16 CCL20 CCL21 CCL23 CCL25 CCL28 CCL5 CCL8 CCN1 CCN5 CCR10 CCR5 CCR6 CCR7 CCR8 CCR9 CCRL2 CD163 CD180 CD19 CD1A CD1B CD1D CD2 CD24 CD244 CD27 CD276 CD33 CD3D CD3G CD44 CD5L CD69 CD70 CD79B CDH3 CDH6 CDON CEACAM5 CFLAR CHMP3 CHMP5 CHST4 CIB2 CLCN3 CLDN18 CLDN4 CLDN6 CLIC6 CMKLR2 CNIH2 CNIH3 CNIH4 CNOT1 CNOT6 CNOT9 CNPY3 CNR1 CNR2 CNTFR COMP COPA COPB2 COPE COPG1 COPG2 COPZ1 CORT CR1 CR2 CREB3 CRHBP CSF3R CSN2 CXCL2 CXCL3 CXCL5 CXCL6 CXCL9 CXCR1 CXCR2 CXCR3 DAPK1 DAPK2 DAXX DCAF6 DCDC2 DCTN3 DCTN4 DCTN5 DDB1 DDR1 DLG1 DLK1 DLL1 DLL3 DLL4 DRD1 DRD2 DRD5 ECE2 EDAR EDF1 EDN1 EDN2 EDN3 EDNRB EFNA2 EFNA3 EFNA4 EFNA5 EFNB1 EFNB3 EFR3A ENAH ENG ENPP3 ENY2 EPCAM EPHA3 EPHA6 EPHA7 EPHA8 EPHB1 EPHB2 EPHB3 EPHB4 EPOR ERBB2 ERBB3 ERBB4 ERBIN ESPN EVL EYA4 F3 FABP4 FADD FAF1 FAP FBLN5 FBN1 FCAR FCRL1 FCRL4 FEM1B FES FFAR1 FGF1 FGF10 FGF19 FGF21 FGF23 FGF3 FGF4 FGF5 FGF6 FGF7 FGF8 FGF9 FGFR2 FGFR4 FGR FKBP3 FKBP4 FLRT3 FLT3 FOLH1 FOLR1 FPR1 FPR2 FPR3 FRS2 FSHB FSHR FXYD5 FYN FZD1 FZD10 FZD2 FZD3 FZD5 FZD6 FZD7 FZD8 FZD9 GALP GALR3 GDF2 GDF6 GHSR GIP GIPR GLP1R GLP2R GLRA2 GLRA3 GLRB GNAI3 GNAT3 GNB5 GNRHR GPC1 GPC2 GPC3 GPNMB GPR12 GPR17 GPR18 GPR26 GPR3 GPR31 GPR37 GPR39 GPR4 GPR55 GPR6 GPR62 GPR87 GPSM1 GRB2 GREB1 GRHL2 GRIA1 GRIA2 GRIA3 GRIA4 GRIK1 GRIK2 GRIK3 GRIP1 GRK5 GRM3 GRM4 GRP GRPR GSAP HCAR1 HCAR2 HCAR3 HCK HEBP1 HGF HMGB2 HRG HRH2 HRH3 HRH4 HYOU1 IAPP ICAM1 IFIH1 IGF1R IGF2 IGSF1 IHH IL1B IL1R1 IL1R2 IL33 IL3RA IL4 IL5RA ILDR1 INSR IPO4 IPO5 IPO7 IPO9 IRS4 ITGAV ITK ITPR2 IVD JAK3 JAML KCNA1 KCND2 KCNJ6 KCNK1 KCNK2 KCNT1 KCNT2 KCP KDM3B KISS1 KLK14 KLRD1 KLRF1 KLRF2 KLRG2 L1CAM LAMP2 LAMP3 LEP LEPR LGI1 LGR4 LGR5 LGR6 LIFR LIMS2 LIN7C LINGO1 LIPI LMTK3 LPAR3 LPAR4 LPAR5 LRRC15 LRRK2 LTK LY6E LY75 LYPD1 LYPD3 LYPD6 MAGI2 MAL MARCO MASP1 MC3R MC4R MCHR1 MCHR2 MED1 MED13 MED14 MED17 MED31 MED4 MED6 MERTK MIB1 MIB2 MMRN1 MRAP MRAP2 MS4A3 MSLN MSMB MT1A MTX3 MUC1 MUC16 MUC4 MUSK MYO6 NCOA2 NCOA4 NCOA5 NCOA6 NCOR1 NECTIN4 NENF NET1 NETO2 NEU1 NLRP3 NMB NMBR NMU NMUR1 NMUR2 NPFF NPS NPSR1 NPTXR NPW NPY NPY1R NPY2R NPY4R NPY5R NR0B1 NR0B2 NR2F6 NR4A1 NRBF2 NRG2 NRIP1 NSF NSG1 NT5E NTRK1 NTRK2 NUCLEOLIN NXPH1 NXPH2 NXPH4 OLR1 OXGR1 P2RX1 P2RX2 P2RX6 P2RY1 P2RY2 P2RY4 P2RY6 PAGR1 PAK4 PAK5 PATE4 PDGFC PELP1 PER1 PER2 PEX19 PHB2 PLA1A PLAC1 PLCB1 PLCB2 PLCL1 PLIN3 PMEL PNOC PPID PRAME PREX2 PRG4 PRLHR PRLR PROK1 PROK2 PROM1 PRR7 PSCA PTH1R PTH2R PTK7 PYY QRFPR RAB26 RACK1 RAMP1 RAMP3 RAN RARA RARG RBAK REEP1 REEP2 REEP3 REEP5 REEP6 REPS1 RET RFFL RGS20 RHOC RHOD RIGI RIPK2 RNF34 RNF43 ROBO3 ROBO4 ROR2 RORA RSPO2 RSPO4 RTP1 RTP2 RTP3 RTP4 RXFP1 RXFP2 RXRG RYR1 RYR2 S1PR1 S1PR3 S1PR4 SAA1 SCRT2 SCTR SDC1 SFRP1 SFRP2 SGK3 SHC3 SHH SIN3A SKIL SLAMF7 SLC34A2 SLC39A6 SLC44A4 SLIT1 SLIT2 SLIT3 SLITRK6 SMO SMS SNF8 SNTA1 SNTG1 SNX17 SNX27 SNX4 SNX6 SOCS3 SRR SSR1 SSR2 SSR3 SSR4 SSTR2 STAB1 STAB2 STAM2 STAT1 STIP1 STK3 STRC STRN STYK1 SURF4 SYNE4 SYT1 TAAR2 TAAR5 TAAR6 TAAR8 TACSTD2 TAF4 TAMALIN TARM1 TBL1X TEC TEK TGFA TGFB2 TLR2 TLR5 TLR7 TLR8 TMC1 TMC8 TMED2 TMED9 TMEFF2 TNFRSF17 TNPO1 TPBG TRAF2 TRAF4 TRH TRIP4 TRPC3 TRPC4 TRPC6 TRPC7 TRRAP TSHB TWSG1 TXK UBE3A UCN2 UCN3 UFL1 UNC5A UNC5B USH1C VAMP7 VAMP8 VCP VDR VEGFD VIP VIPR1 VIPR2 VPS4B VPS52 VTA1 WDR35 WIPF2 WNT1 WNT16 WNT2B WNT3 WNT3A WNT4 WNT5A WNT5B WNT6 WNT7A WNT7B XIAP XPR1

Column: pone.0296511.s005.xlsx-BRCA_vs_Muscle-HugoSymbol
Genes (745): ACE ACHE ACKR2 ACKR4 ACTN4 ADAM2 ADAM9 ADCY2 ADCY9 ADM2 ADRB1 ADRB2 ADRB3 ADRM1 AFP AGR3 AGRP AGTR1 AHR AIRE AJUBA AKAP5 ALCAM AMHR2 ANPEP ANXA1 ANXA2 AP2B1 AP2S1 APH1A APH1B APOBR APOE ARC ARRB1 ARRB2 ASGR1 ASTL ATAD2 AXL AZIN2 B3GALT5 BAG3 BANK1 BCAM BCL10 BECN2 BEX3 BIRC3 BLK BMP10 BMP5 BMPR2 BOK BTK BTLA C5AR1 C5AR2 CA6 CA9 CABP1 CALCB CALR CASP4 CASP8 CAV3 CCKAR CCKBR CCL1 CCL13 CCL16 CCL19 CCL20 CCL21 CCL25 CCL28 CCL5 CCL8 CCR1 CCR10 CCR2 CCR3 CCR4 CCR5 CCR6 CCR7 CCR8 CCR9 CCRL2 CD180 CD19 CD1A CD1B CD1C CD2 CD22 CD24 CD244 CD248 CD27 CD276 CD28 CD33 CD36 CD37 CD38 CD3D CD3E CD3G CD4 CD44 CD46 CD48 CD6 CD69 CD70 CD74 CD79B CD80 CD81 CD86 CD8A CD8B CDH3 CDON CEACAM5 CEACAM6 CFLAR CHMP5 CHST4 CLCN3 CLDN4 CLDN6 CLIC6 CMKLR2 CNIH2 CNIH3 CNOT6 CNOT9 CNPY3 CNR1 CNR2 CNTFR COMP COPA COPB2 COPG1 COPG2 COPZ1 CORT CPEB3 CR1L CR2 CREB3 CRIPTO CRY2 CSF1 CSF1R CSF3R CSN2 CSPG4 CTLA4 CXCL2 CXCL5 CXCL6 CXCL9 CXCR3 CXCR4 CXCR6 DAB2 DACT2 DAPK1 DAPK2 DBNL DCAF6 DCDC2 DCTN5 DDR1 DDR2 DGKQ DHH DHX58 DLK1 DLL3 DMXL2 DOCK3 DRD1 DRD5 DTNA ECE1 ECE2 EDAR EDN2 EDN3 EDNRA EDNRB EFNA1 EFNA3 EFNA4 EFNA5 EFNB2 EFNB3 ENAH ENPP3 EPCAM EPGN EPHA1 EPHA3 EPHA6 EPHA7 EPHA8 EPHB1 EPHB2 EPHB3 EPHB4 ERBB2 ERBB3 ERBB4 ESPN EVL EYA4 F3 FADD FAF1 FAP FBN1 FCAR FCER2 FCHO1 FCRL1 FCRL2 FCRL3 FCRL4 FCRL5 FER FFAR1 FFAR2 FFAR3 FFAR4 FGF1 FGF10 FGF19 FGF20 FGF21 FGF3 FGF4 FGF5 FGF6 FGF8 FGF9 FGFR1 FGFR2 FGFR3 FGFR4 FKBP3 FKBP4 FKBP5 FLII FLNA FLRT3 FLT3 FOLH1 FOLR1 FOLR2 FPR1 FPR3 FRS2 FSHB FSHR FUT3 FXYD5 FZD1 FZD2 FZD3 FZD4 FZD6 FZD7 FZD8 FZD9 GAB2 GALR3 GDF6 GHRHR GHSR GIP GIPC3 GIPR GLP1R GLP2R GLRA1 GLRA2 GLRA3 GLRB GNA12 GNA14 GNA15 GNAI2 GNAI3 GNAQ GNAT3 GNB5 GNRHR GPC1 GPC2 GPC3 GPER1 GPHA2 GPHB5 GPM6A GPNMB GPR12 GPR17 GPR18 GPR26 GPR31 GPR34 GPR37 GPR39 GPR55 GPR6 GPR61 GPR62 GPR63 GPR78 GPR84 GPR87 GPSM1 GPX1 GRAP GRB10 GRB2 GREB1 GRHL2 GRIA1 GRIA2 GRIA3 GRIA4 GRID2 GRIK1 GRIK2 GRIK3 GRIK4 GRIP1 GRIP2 GRM2 GRM3 GRM4 GRM6 GRM7 GRM8 GRP GRPR HAP1 HCAR1 HCAR2 HCAR3 HCK HCST HEBP1 HELZ2 HGF HIP1 HMGB2 HPSE HRG HRH1 HYOU1 IAPP ICAM1 ICAM3 IFIH1 IFT43 IGF1R IGSF1 IL17C IL1B IL21R IL23A IL2RA IL2RB IL2RG IL33 IL5RA ILDR1 INSL3 INSL5 IPO5 IPO7 IPO9 IRF1 IRF7 IRF9 IRS4 ITGAV ITK ITPR1 ITPR2 ITPR3 JAG1 JAK3 JAML KCNA1 KCNA2 KCND2 KCNJ6 KCNK1 KCNK2 KCNQ1 KCNQ3 KCNQ4 KCNT1 KCTD8 KISS1 KIT KLK14 KLRB1 KLRD1 KLRF1 KLRF2 KLRG2 L1CAM LAIR1 LAMP1 LAMP3 LAT LCK LDLR LEP LGI1 LGR5 LGR6 LIFR LIMS2 LIN7A LIN7B LIN7C LINGO1 LIPI LMTK3 LPAR2 LPAR3 LPAR4 LPAR5 LPAR6 LRP1 LRRC15 LRRK2 LTK LY6E LY6H LY75 LY9 LYN LYPD1 LYPD3 LYPD6 MAGI2 MAML2 MAML3 MARCO MASP1 MC4R MCHR1 MED1 MIB1 MIB2 MS4A1 MS4A3 MS4A7 MSLN MSMB MSRB3 MST1R MT1A MUC1 MUC16 MUC4 MUC5AC MUSK MYD88 MYH14 MYO6 NCAM1 NCOA2 NCOA7 NECTIN4 NET1 NETO2 NEU1 NEU2 NLRC3 NLRP3 NMB NMBR NMS NMU NMUR1 NMUR2 NOTUM NPAS2 NPS NPSR1 NPTN NPTXR NPW NPY NPY1R NPY2R NPY4R NPY5R NR0B1 NR0B2 NR1H2 NR1H4 NR2C1 NR2E3 NR4A1 NRG1 NRG2 NRG3 NRG4 NRP2 NRROS NSG1 NT5E NTRK2 NXPH1 NXPH2 NXPH4 OLR1 OPN5 OTOF OXGR1 P2RX2 P2RX4 P2RX6 P2RX7 P2RY1 P2RY2 P2RY4 P2RY8 PAGR1 PAK4 PAK5 PALM PAQR5 PAQR6 PAQR7 PAQR8 PAQR9 PATE4 PDGFC PEA15 PER1 PEX5 PIDD1 PLA1A PLAC1 PLCB2 PLCB3 PLCG2 PLCL1 PMEL PNOC PNRC2 PODXL PPARA PPARG PRAME PRG4 PRLHR PRLR PROK2 PROM1 PROX1 PRR7 PSCA PTAFR PTH1R PTH2R PTK7 PYY QRFPR RAB21 RAB26 RAB7B RAF1 RAMP1 RAMP2 RAMP3 RAPSN RARG REEP3 REEP4 REEP6 RET RGS1 RGS17 RGS2 RGS20 RHOC RIC1 RIC3 RIGI RIPK2 RNF43 ROBO1 ROBO2 ROR1 ROR2 RORA RSPO1 RSPO3 RSPO4 RTP2 RTP4 RXFP1 RXFP2 RXRG RYR1 S1PR2 S1PR3 S1PR4 S1PR5 SAA1 SDC1 SFRP1 SFRP2 SGK2 SGK3 SHB SHC3 SHH SLAMF6 SLAMF7 SLC34A2 SLC39A6 SLC44A4 SLIT1 SLIT2 SLIT3 SLITRK6 SMO SMS SNTA1 SNTG1 SNTG2 SP100 SRC SSR1 SSR2 SSR3 SSR4 SSTR2 STAM2 STAT1 STEAP1 STK4 STYK1 SURF4 SYNE4 SYT1 SYTL1 TAAR1 TAAR2 TAAR6 TAAR8 TAAR9 TACSTD2 TAMALIN TBL1X TBL1Y TECTA TGFA TGFB1 TINAG TLR1 TLR2 TLR3 TLR5 TLR7 TLR8 TLR9 TM4SF1 TMC1 TMC8 TMED2 TMED9 TMEFF2 TMIE TNFRSF17 TNFSF8 TPBG TRADD TRAF2 TRAF4 TRAF5 TRAK1 TRH TRIP4 TRIP6 TRPC5 TRPC6 TSHB TWSG1 TYRO3 UBE3A UBXN1 UCN3 UNC5A UNC5B UNC5C USH1C UTS2B VAMP8 VASP VCAM1 VDR VEGFA VEGFC VEGFD VIP VIPR1 VPS4A VPS4B WASF1 WASF2 WDR35 WFS1 WHRN WIPF2 WNT2 WNT3 WNT3A WNT4 WNT5A WNT5B WNT7A WNT7B WNT9A XCL1 XCL2 XCR1 XK XPR1

Column: pone.0296511.s005.xlsx-BRCA_vs_Nerve-HugoSymbol
Genes (689): AAGAB ACE ACHE ACKR1 ACVR1 ADAM2 ADAM9 ADCY3 ADM2 ADRB1 ADRB3 ADRM1 AFP AGR3 AGTR1 AGTR2 AIRE AKAP5 ALCAM ANPEP AP2B1 AP2S1 APH1A APOA1 APOBR APOC3 APOE ARRB1 ASTL ASXL2 ATAD2 B3GALT5 BAG3 BCAM BCL10 BECN2 BFAR BID BLK BMP10 BMP3 BMPR2 BMX BSG BTK BTLA C1QBP C5AR2 CA6 CA9 CABP1 CALCB CALCR CALR CAPZB CASP8 CCKAR CCKBR CCL1 CCL13 CCL14 CCL15 CCL16 CCL19 CCL20 CCL21 CCL23 CCL25 CCL27 CCL28 CCL5 CCL8 CCN5 CCR1 CCR10 CCR2 CCR3 CCR4 CCR5 CCR6 CCR7 CCR8 CCR9 CCRL2 CD163 CD180 CD19 CD1A CD1B CD1C CD2 CD24 CD244 CD27 CD276 CD28 CD36 CD37 CD3D CD3E CD3G CD4 CD44 CD46 CD48 CD6 CD70 CD74 CD80 CD86 CD8A CD8B CDH3 CDH6 CDON CEACAM5 CEACAM6 CGB3 CHMP3 CHMP5 CHST4 CIB2 CLCN3 CLDN18 CLDN4 CLDN6 CLIC6 CMKLR2 CNIH2 CNIH3 CNIH4 CNOT1 CNOT6 CNOT9 CNPY3 CNR1 CNR2 CNTFR COPA COPB2 COPE COPG1 COPG2 COPZ1 CR1 CR2 CREB3 CRIPTO CRYM CSN2 CSPG4 CTLA4 CXCL5 CXCL6 CXCL9 CXCR3 CXCR4 CXCR6 DAXX DCAF6 DCDC2 DCTN4 DCTN5 DDB1 DDR1 DDX3X DDX54 DEDD2 DHH DLK1 DLL3 DOCK3 DRD4 DRD5 ECE2 EDA EDF1 EDN2 EDN3 EDNRB EFNA1 EFNA2 EFNA3 EFNA4 EFNA5 EFNB1 EFNB3 EFR3A ENAH ENPP3 ENY2 EPCAM EPGN EPHA1 EPHA2 EPHA5 EPHA6 EPHA8 EPHB1 EPHB3 EPHB4 ERBB2 ERBB3 ERBB4 ESPN EVL F3 FADD FAF1 FAP FBLN5 FBN1 FCAR FCER2 FCHO1 FCRL1 FCRL2 FCRL3 FCRL4 FCRL5 FEM1B FES FFAR1 FFAR2 FFAR4 FGF1 FGF10 FGF19 FGF2 FGF20 FGF21 FGF23 FGF3 FGF4 FGF5 FGF6 FGF7 FGF8 FGF9 FGFR2 FGFR3 FGFR4 FKBP3 FKBP4 FKBP5 FLT3 FOLR1 FPR3 FRS2 FSHB FSHR FUT3 FXYD5 FYN FZD10 FZD3 FZD6 FZD7 FZD9 GAB1 GALR1 GAS6 GGA2 GHRHR GHSR GIP GIPR GLP2R GLRA3 GLRB GNA13 GNA14 GNA15 GNAI1 GNAI3 GNAT3 GNB5 GPC1 GPC3 GPNMB GPR12 GPR17 GPR18 GPR26 GPR3 GPR31 GPR37 GPR39 GPR4 GPR55 GPR6 GPR61 GPR78 GPR84 GPR87 GPSM1 GPX1 GRAP GRB2 GREB1 GRHL2 GRIA1 GRIA2 GRIA4 GRID1 GRIK2 GRIK3 GRIK4 GRIK5 GRIP1 GRIP2 GRK5 GRK6 GRM2 GRM4 GRM7 GRM8 GRP GRPR GULP1 HCAR1 HCAR2 HCAR3 HCK HEBP1 HELZ2 HMGB2 HMOX1 HPSE HRH1 HRH3 HRH4 HYOU1 IAPP ICAM1 ICAM3 IFIH1 IFT43 IGF1R IHH IL1B IL21R IL23A IL2RA IL2RB IL2RG IL5RA ILDR1 IPO4 IPO7 IPO9 IRF1 IRF7 IRS4 ITGAV ITK ITPR1 ITPR2 ITPR3 IVD KAT2A KAT6A KCNA1 KCNA2 KCND2 KCNJ6 KCNK1 KCNQ1 KCNQ2 KCNQ3 KCNT1 KCNT2 KCP KCTD8 KISS1 KIT KLK14 KLRB1 KLRD1 KNG1 L1CAM LAMP1 LAMP2 LAMP3 LCK LDLR LEP LEPR LGI1 LGR5 LGR6 LIFR LIMS1 LIMS2 LIN7C LINGO1 LMTK3 LPAR1 LPAR2 LPAR3 LPAR5 LRRC15 LRRC4 LRRK2 LY6E LY6H LY75 LY9 LYN LYNX1 LYPD1 LYPD3 LYPD6 MAL MASP1 MC3R MC4R MCHR1 MED1 MED13 MED24 MED31 MERTK MIB1 MIB2 MRAP2 MS4A1 MS4A7 MSLN MSMB MST1R MT1A MUC1 MUC16 MUC4 MUC5AC MUSK MYD88 MYH14 MYLIP MYO6 NCAM1 NCK2 NCOA2 NCOA4 NCOA5 NCOA6 NCOR1 NECTIN4 NENF NET1 NETO2 NEU1 NEU2 NGF NLGN2 NLRC3 NMU NMUR2 NOTUM NPFF NPS NPSR1 NPTN NPTX1 NPTXR NPW NPY1R NPY2R NPY5R NR0B1 NR2E3 NR2F6 NR4A1 NR4A2 NRBF2 NRG3 NRIP1 NRIP2 NRP2 NSF NUCLEOLIN NXPH1 NXPH2 NXPH4 OLR1 OXGR1 P2RX1 P2RX2 P2RX4 P2RX6 P2RX7 P2RY1 P2RY2 P2RY6 P2RY8 PAK4 PAK5 PALM PAQR5 PAQR6 PAQR8 PAQR9 PDGFC PDYN PER1 PER2 PEX19 PHB2 PLA1A PLAC1 PLCE1 PLCL1 PLIN3 PMEL PNOC PNRC2 PODXL PPID PRAME PREX2 PRG4 PRLHR PRLR PROK2 PROM1 PROX1 PSCA PTAFR PTH1R PTH2R PTK7 PYY QRFPR RAB26 RAB7B RACK1 RAN RAPSN RARA RBAK REEP1 REEP3 REEP5 REEP6 RELN REPS1 RET RFFL RGP1 RGS1 RHOD RIC3 RIGI RIPK2 RNF34 RNF41 RNF43 ROBO1 ROBO2 ROBO3 ROR2 RSPO1 RSPO2 RSPO3 RTP2 RTP3 RTP4 RXFP1 RXFP2 RXRG S1PR1 S1PR3 S1PR4 S1PR5 SAA1 SCRT2 SDC1 SFRP1 SFRP2 SGK3 SHB SHH SIN3A SKIL SLAMF6 SLAMF7 SLC34A2 SLC39A6 SLC3A2 SLC44A4 SLIT2 SLITRK6 SMS SNF8 SNTA1 SNTG1 SNTG2 SNX4 SRC SRR SSR1 SSR2 SSR3 SSR4 SSTR2 STAB1 STAM2 STAT1 STEAP1 STIP1 STK3 STK4 STRN STYK1 SURF4 SYNE4 SYT1 SYTL1 TAAR1 TAAR6 TAAR8 TAAR9 TACSTD2 TAMALIN TBK1 TBL1X TFRC TGFB2 TINAG TLR1 TLR3 TLR5 TLR7 TLR8 TM4SF1 TMED2 TMED9 TMEFF2 TNFRSF17 TNFSF8 TNPO1 TPBG TRAF2 TRAF4 TRH TRPC1 TRPC5 TRPC7 TRPV1 TRRAP TSHB TYRO3 UBE3A UCN2 UCN3 UNC5A UNC5B UNC5C USH1C VAMP7 VAMP8 VASP VCAM1 VCP VDR VIP VIPR1 VIPR2 VPS4B VTA1 WASF3 WHRN WIPF2 WNT2 WNT2B WNT3 WNT3A WNT4 WNT5A WNT6 WNT7A WNT7B XCL1 XCL2 XCR1 XIAP XK XPR1

Column: pone.0296511.s005.xlsx-BRCA_vs_Ovary-HugoSymbol
Genes (701): AAGAB ACE ACHE ACKR2 ACKR3 ACTN4 ADA ADAM2 ADAM9 ADM2 ADRB1 ADRB2 ADRB3 ADRM1 AFP AGR3 AGTR1 AGTR2 AHR AKAP5 ALCAM AMHR2 ANO2 ANPEP ANXA2 AP2B1 AP2S1 APH1A APOA1 APOBR ARC ARRB1 ASTL ASXL2 ATAD1 ATAD2 B3GALT5 BAG3 BANK1 BCAM BCAR3 BCL10 BEX3 BFAR BID BIRC3 BLK BMP10 BMP3 BMP5 BMP6 BMPR2 BOK BRS3 BSG BTK BTLA C1QBP C5AR2 CA6 CA9 CABP1 CALCB CALCR CALR CARD9 CASP8 CASR CAV3 CCKAR CCKBR CCL1 CCL13 CCL16 CCL19 CCL20 CCL23 CCL25 CCL28 CCL5 CCL8 CCN5 CCR1 CCR10 CCR2 CCR3 CCR4 CCR5 CCR6 CCR7 CCR8 CCRL2 CD180 CD19 CD1A CD1B CD1C CD2 CD209 CD22 CD24 CD27 CD276 CD28 CD36 CD37 CD38 CD3D CD3E CD3G CD4 CD44 CD46 CD48 CD5L CD6 CD69 CD70 CD74 CD79B CD80 CD86 CD8A CD8B CDH6 CDON CEACAM5 CEACAM6 CGB3 CHMP3 CHMP5 CHMP6 CHST4 CLCN3 CLDN18 CLDN4 CLDN6 CLIC6 CNIH2 CNIH4 CNOT6 CNPY3 CNR1 CNR2 COMP COPA COPB2 COPE COPG1 COPZ1 CR1L CR2 CREB3 CRHBP CRIPTO CRK CRYM CSF1R CSF3R CSN2 CTLA4 CXCL5 CXCL6 CXCL9 CXCR1 CXCR3 CXCR4 CXCR6 DACT2 DAPK1 DAPK2 DAXX DBNL DCAF6 DCDC2 DCTN5 DDR1 DLG1 DLG2 DLG4 DLK1 DLL3 DRD2 DRD4 DRD5 ECE2 EDA EDAR EDF1 EDN1 EDN2 EFNA1 EFNA2 EFNA3 EFNA4 EFNA5 EFNB2 EFR3A EFR3B ENAH ENG ENPP3 ENPP4 ENY2 EPCAM EPHA1 EPHA5 EPHA6 EPHA8 EPHB1 EPHB3 ERBB2 ERBB3 ERBB4 ERBIN ESPN EVL F3 FABP4 FADD FAP FBLN5 FCER2 FCRL1 FCRL2 FCRL3 FCRL4 FCRL5 FEM1B FFAR1 FFAR2 FFAR4 FGF1 FGF10 FGF19 FGF20 FGF21 FGF23 FGF3 FGF4 FGF5 FGF6 FGF7 FGF9 FGFR2 FGFR3 FGFR4 FGR FKBP3 FKBP4 FKBP5 FLT3 FOLH1 FOLR1 FOLR2 FPR1 FPR3 FRS2 FSHB FSHR FUT3 FXYD5 FZD1 FZD2 FZD6 FZD8 FZD9 GALP GALR2 GALR3 GAS6 GDF6 GHSR GIP GIPC3 GIPR GLP1R GLP2R GLRA3 GLRB GNA13 GNA15 GNAI3 GNAT3 GNB5 GPER1 GPHA2 GPNMB GPR12 GPR17 GPR18 GPR26 GPR31 GPR34 GPR35 GPR37 GPR39 GPR55 GPR6 GPR78 GPR84 GPR87 GPSM1 GPX1 GRAP GRB2 GREB1 GRHL2 GRIA1 GRIA2 GRIA3 GRIA4 GRID2 GRIK1 GRIK3 GRIK5 GRIP1 GRIP2 GRK5 GRK6 GRM4 GRM5 GRP GRPR GULP1 HCAR1 HCAR2 HCAR3 HCK HCST HEBP1 HELZ2 HIP1 HRH3 HYOU1 IAPP ICAM1 ICAM3 IFIH1 IGF1R IGSF1 IHH IL17C IL1B IL21R IL23A IL2RA IL2RB IL2RG IL3 IL33 IL4 ILDR1 INSL3 IPO4 IPO7 IPO9 IRF1 IRF7 IRF9 ITK ITPR2 JAK3 JAML KAT2A KCNA1 KCNJ6 KCNK1 KCNK2 KCNQ1 KCNQ2 KCNQ3 KCNT1 KCNT2 KCP KCTD8 KDR KISS1 KLK14 KLRB1 KLRD1 KLRF1 KLRF2 KLRG1 KLRG2 L1CAM LAIR1 LAMP1 LAMP2 LAMP3 LCK LEP LEPR LGI1 LGR6 LIN7A LIN7C LINGO1 LIPI LMTK3 LPAR2 LPAR4 LPAR5 LPAR6 LRP1 LRRC15 LRRK2 LY6E LY75 LY9 LYN LYPD1 LYPD3 LYPD6 MAL MASP1 MC1R MC3R MC5R MCHR1 MED1 MED13 MED14 MERTK MET MIB2 MS4A1 MS4A7 MSLN MSMB MST1R MUC1 MUC16 MUC5AC MYD88 MYH14 MYO6 NCAM1 NCOA2 NCOA4 NCOA6 NCOA7 NECTIN4 NENF NET1 NETO2 NEU1 NGF NLGN2 NLRC3 NLRP3 NLRP9 NMU NOTCH3 NOTUM NPAS2 NPFF NPS NPSR1 NPTN NPTX1 NPW NPY NPY1R NPY2R NPY5R NR0B1 NR0B2 NR1H4 NR2E3 NR2F6 NR4A1 NR4A2 NRBF2 NRG1 NRG2 NRG3 NRIP1 NRIP2 NRP2 NRROS NSF NSG1 NT5E NTRK2 NUCLEOLIN NXPH1 NXPH2 NXPH4 OLR1 OTOF OXER1 OXGR1 P2RX1 P2RX2 P2RX4 P2RX6 P2RX7 P2RY1 P2RY2 P2RY6 P2RY8 PAGR1 PAK4 PAK5 PALM PAQR5 PAQR6 PAQR7 PAQR8 PDYN PEA15 PENK PER1 PEX19 PILRB PLA1A PLAC1 PLCB1 PLCB2 PLCG2 PLIN3 PNOC PODXL PPID PRAME PRLR PROK1 PROM1 PROX1 PRR7 PSCA PTAFR PTH1R PTH2R PYY RAB26 RAB7B RAMP2 RAMP3 RAN RAPSN RARA RBAK REEP1 REEP3 REEP4 REEP5 REEP6 RET RFFL RGS1 RGS17 RGS2 RHOA RHOC RHOD RIC3 RIGI RIPK1 RIPK2 RNF34 RNF43 ROBO3 RORA RSPO2 RTP2 RTP3 RTP4 RXFP1 RXFP2 RYR1 RYR2 S1PR1 S1PR3 S1PR4 S1PR5 SAA1 SCRT2 SCTR SDC1 SFRP1 SFRP2 SGK2 SGK3 SHB SHC3 SHH SKIL SLAMF6 SLAMF7 SLC34A2 SLC39A6 SLC3A2 SLC44A4 SLIT1 SLITRK6 SMO SNF8 SNTB1 SNTG1 SNX27 SNX4 SNX6 SRR SSR1 SSR2 SSR3 SSR4 SSTR2 STAB2 STAM2 STAT1 STEAP1 STIP1 STK4 STRN STYK1 SURF4 SYNE4 SYT1 SYTL1 TAAR1 TAAR2 TAAR6 TAAR8 TAAR9 TACSTD2 TAMALIN TBK1 TBL1Y TECTA TGFA TGFB2 TLR1 TLR2 TLR3 TLR4 TLR7 TLR8 TLR9 TM4SF1 TMC8 TMED2 TMED9 TMEFF2 TMIE TNFRSF17 TNFRSF8 TNFSF8 TPBG TRAF2 TRAF4 TRAK1 TRH TRIP4 TRPC1 TRPC4 TRPV1 TSHB TUB TYRO3 UBE3A UCN3 UNC5A UNC5B USH1C UTS2B UVRAG VAMP7 VAMP8 VASP VCP VDR VEGFD VIP VIPR1 VIPR2 VPS4B VTA1 WASF1 WASF3 WASHC1 WDR19 WHRN WIPF2 WIPI1 WNT2 WNT2B WNT3 WNT3A WNT4 WNT7A WNT7B WNT8A XCL1 XCL2 XCR1 XIAP XK XPR1

Column: pone.0296511.s005.xlsx-BRCA_vs_Pancreas-HugoSymbol
Genes (682): AAGAB ACE ACHE ACKR1 ACKR2 ACTN4 ACVR1 ADAM2 ADAM9 ADCY2 ADCY3 ADM2 ADRB2 ADRB3 AFP AGR3 AGTR1 AGTR2 AHR AKAP5 ALCAM AMHR2 ANO2 ANPEP ANXA1 ANXA2 AP2B1 AP2M1 AP2S1 APH1A APH1B APOBR APOE ARC ASTL ASXL2 ATAD1 ATAD2 AXL AZIN2 BAG3 BANK1 BCAM BCAR3 BCL10 BECN2 BID BLK BMP10 BMP3 BMP6 BMPR2 BRS3 BSG BTK BTLA C1QBP C5AR2 CA6 CABP1 CALCB CALCR CALR CAPZB CASP4 CASP8 CASR CAV3 CCKBR CCL1 CCL13 CCL19 CCL20 CCL21 CCL25 CCL28 CCL5 CCL8 CCN1 CCN5 CCR1 CCR10 CCR2 CCR3 CCR4 CCR5 CCR6 CCR7 CCR8 CCRL2 CD180 CD19 CD1A CD1B CD1C CD2 CD209 CD22 CD244 CD248 CD27 CD276 CD28 CD36 CD37 CD38 CD3D CD3E CD3G CD4 CD48 CD5L CD6 CD69 CD70 CD74 CD79B CD80 CD86 CD8A CD8B CDH3 CDH6 CDON CEACAM5 CEACAM6 CGB3 CHMP5 CHST4 CLDN18 CLDN4 CLDN6 CLIC6 CMKLR2 CNIH3 CNIH4 CNOT6 CNOT9 CNR2 CNTFR COMP COPA COPG2 CR1 CR1L CR2 CRHBP CRYM CSF1R CSF3R CSN2 CSPG4 CTLA4 CXCL2 CXCL3 CXCL5 CXCL6 CXCL9 CXCR3 CXCR4 CXCR6 DACT2 DAPK1 DAPK2 DAXX DCAF6 DCDC2 DCTN5 DDB1 DDR2 DDX3X DHH DHX58 DLG1 DLG2 DLL1 DLL3 DLL4 DRD1 DRD2 DRD4 ECE2 EDA EDN2 EDN3 EDNRA EFNA1 EFNA2 EFNA3 EFNA4 EFNA5 EFNB2 EFNB3 EFR3A EFR3B ENAH ENPP3 ENY2 EPCAM EPGN EPHA4 EPHA6 EPHA7 EPHA8 EPHB1 EPHB3 EPHB4 EPOR EPS15 ERBB2 ERBB3 ERBB4 ERBIN ESPN EVL EYA4 F3 FABP4 FADD FAP FBN1 FCER2 FCHO1 FCRL1 FCRL2 FCRL3 FCRL4 FCRL5 FEM1B FFAR1 FFAR2 FGF1 FGF10 FGF19 FGF2 FGF23 FGF3 FGF4 FGF5 FGFR3 FGFR4 FKBP3 FKBP4 FLNA FLRT3 FOLH1 FOLR1 FOLR2 FPR3 FRS2 FSHB FXYD5 FYN FZD1 FZD10 FZD2 FZD5 FZD6 FZD7 FZD8 GAB1 GAB2 GALR1 GALR3 GHRL GIP GIPC3 GIPR GLP1R GLP2R GLRA1 GLRA2 GLRA3 GNA13 GNA14 GNA15 GNAI2 GNAI3 GNAQ GNAT3 GPC2 GPC3 GPER1 GPHA2 GPM6A GPNMB GPR12 GPR17 GPR18 GPR26 GPR3 GPR31 GPR34 GPR55 GPR63 GPR78 GPR84 GPR87 GPSM1 GPX1 GRAP GRB10 GRB2 GREB1 GRHL2 GRIA1 GRIA2 GRID2 GRIK1 GRIK2 GRIK3 GRIK4 GRIK5 GRIP1 GRK6 GRM4 GRM5 GRM6 GRM7 GRM8 GRP GULP1 HCAR1 HCAR2 HCAR3 HCK HCST HEBP1 HELZ2 HIP1 HMGB1 HMGB2 HMOX1 HPSE HRG HRH1 HRH2 HRH3 IAPP ICAM1 ICAM3 IFIH1 IGF1R IGF2 IGSF1 IHH IL1B IL21R IL2RA IL2RB IL2RG IL33 IL5RA INSR IPO7 IPO9 IRF1 IRF7 IRF9 IRS4 ITGAV ITK ITPR1 ITPR2 KAT2A KAT6A KCNA1 KCNA2 KCND2 KCNJ6 KCNK1 KCNK2 KCNQ1 KCNQ2 KCNT1 KCP KCTD8 KDR KIT KLK14 KLRB1 KLRD1 KLRF2 KLRG1 KLRG2 L1CAM LAIR1 LAMP1 LAMP2 LCK LEP LGI1 LGR4 LGR5 LGR6 LIMS1 LIN7A LINGO1 LPAR1 LPAR3 LPAR4 LPAR5 LPAR6 LRP1 LRRC15 LRRC4 LY6E LY75 LY9 LYPD3 LYPD6 MAGI2 MAML2 MARCO MC4R MC5R MCHR1 MED1 MED13 MED31 MED4 MIB1 MIB2 MPDZ MRAP2 MS4A1 MS4A7 MSLN MSMB MSRB3 MST1R MUC1 MUC16 MYD88 MYH14 MYLIP MYO6 MYO7A NCK1 NCOA2 NCOA4 NCOA6 NCOA7 NECTIN4 NENF NET1 NETO2 NEU1 NEU2 NLRC3 NLRP3 NLRP9 NMBR NMU NMUR1 NMUR2 NOTCH3 NOTUM NPAS2 NPFF NPTN NPTX1 NPW NPY NPY1R NPY2R NPY5R NR0B2 NR1H4 NR2E3 NR5A2 NRBF2 NRG1 NRG2 NRG3 NRG4 NRIP1 NRP2 NRROS NT5E NTRK1 NXPH1 NXPH2 NXPH4 OLR1 OPHN1 OXER1 OXGR1 P2RX1 P2RY1 P2RY2 P2RY6 P2RY8 PAGR1 PAK4 PAK5 PALM PAQR6 PAQR8 PATE4 PDYN PEA15 PENK PER1 PEX19 PIDD1 PILRB PLAC1 PLCB3 PLCG2 PLCL1 PLIN3 PNOC PNRC2 PPARG PRAME PRG4 PRLHR PRLR PROK1 PROK2 PROM1 PROX1 PSCA PTAFR PTH1R PTK7 PYY QRFPR RAB21 RAB26 RAB7B RAMP1 RAMP2 RAMP3 RAN RARA RARB RARG REEP2 REEP3 REEP6 RELN RET RGS1 RGS17 RGS2 RGS20 RHOA RHOC RIC3 RIGI RIPK2 RNF34 RNF41 ROBO1 ROBO2 ROR2 RORA RSPO1 RSPO4 RTP1 RTP2 RTP3 RTP4 RXFP2 RXRG RYR1 RYR2 S1PR2 S1PR3 S1PR4 SAA1 SCRT2 SCTR SDC1 SFRP1 SFRP2 SGK2 SGK3 SHC1 SHC2 SHC3 SIN3A SKIL SLAMF6 SLAMF7 SLC34A2 SLC39A6 SLC44A4 SLIT1 SLIT2 SLIT3 SLITRK6 SMS SNTB1 SNTG2 SNX27 SNX4 SNX6 SSTR2 STAT1 STEAP1 STIP1 STK3 STK4 STRN STYK1 SYNE4 SYT1 SYTL1 TAAR2 TAAR5 TAAR6 TAAR8 TACSTD2 TAMALIN TBK1 TBL1X TBL1Y TFRC TGFB1 TGFB2 TLR4 TLR5 TLR7 TLR8 TLR9 TM4SF1 TMC1 TMC8 TNFRSF17 TNFRSF8 TNFSF8 TPBG TRAF2 TRAF5 TRAK1 TRH TRPC3 TRPC4 TRPC6 TSHB TULP3 TWSG1 UBE3A UCN2 UCN3 UNC5A UNC5B UNC5C USH1C UVRAG VAMP7 VAMP8 VASP VCP VDR VEGFC VEGFD VIP VIPR1 VIPR2 VPS4B VPS51 VTA1 WASHC1 WFS1 WIPF2 WNT2 WNT3 WNT3A WNT4 WNT5B WNT6 WNT7B WNT8B XCL1 XCL2 XCR1 XIAP XK

Column: pone.0296511.s005.xlsx-BRCA_vs_Pituitary-HugoSymbol
Genes (722): AAGAB ABCA1 ACHE ACKR1 ACKR2 ACKR4 ACTN4 ACVR1 ADA ADAM2 ADAM9 ADCY2 ADCY9 ADM2 ADRB2 ADRB3 ADRM1 AFP AGR3 AGRP AGTR1 AGTR2 AHR AIRE AJUBA AKAP5 ALCAM ANO2 ANPEP ANXA2 AP2B1 AP2S1 APH1A APOBR APOE ARC ARRB1 ASGR1 ASXL2 ATAD1 ATAD2 AXL BCAM BCAR3 BCL10 BEX3 BFAR BID BIRC3 BLK BMP10 BMP3 BMP5 BMPR2 BMX BOK BRS3 BTK BTLA C5AR1 C5AR2 CA6 CA9 CABP1 CALCA CALCB CALR CAPZB CASP8 CASR CAV3 CBLN1 CCL1 CCL13 CCL16 CCL19 CCL20 CCL21 CCL25 CCL27 CCL28 CCL5 CCL8 CCN1 CCN5 CCR1 CCR10 CCR2 CCR3 CCR4 CCR5 CCR6 CCR7 CCR8 CCRL2 CD163 CD180 CD19 CD1A CD1B CD1C CD2 CD209 CD22 CD24 CD244 CD248 CD27 CD276 CD28 CD36 CD37 CD3D CD3E CD3G CD4 CD44 CD46 CD48 CD6 CD70 CD74 CD79B CD80 CD86 CD8A CD99 CDH3 CDON CEACAM5 CEACAM6 CGB3 CHMP3 CLDN18 CLDN4 CLDN6 CLIC6 CMKLR2 CNIH2 CNIH4 CNOT1 CNOT6 CNR1 CNR2 COMP COPA COPB2 COPG2 COPZ1 CORT CR1 CR1L CR2 CRHBP CRIPTO CRK CRYM CSF1 CSF1R CSF3R CSN2 CSPG4 CTLA4 CXCL2 CXCL5 CXCL6 CXCL9 CXCR3 CXCR4 CXCR5 CXCR6 DAB2 DAPK1 DAPK2 DAXX DCAF6 DCDC2 DCTN4 DDB1 DDR1 DDR2 DDX3X DDX54 DEDD DHH DLG2 DLG4 DLK1 DLL3 DOCK3 DRD2 DRD4 DRD5 ECE2 EDAR EDN1 EDN2 EDN3 EDNRA EDNRB EFNA1 EFNA4 EFNB2 EFR3A EFR3B EGFR ENAH ENPP3 ENY2 EPCAM EPGN EPHA1 EPHA3 EPHA4 EPHA5 EPHA6 EPHA8 EPHB3 EPHB4 EPOR EPS8 ERBB2 ERBB3 ERBB4 ERBIN EYA4 F3 FABP4 FADD FAP FBLN5 FBN1 FCER2 FCRL1 FCRL2 FCRL3 FCRL4 FCRL5 FEM1B FFAR1 FFAR2 FFAR4 FGF10 FGF20 FGF21 FGF23 FGF3 FGF4 FGF9 FGFR2 FGFR4 FGR FKBP4 FLNA FLRT3 FLT3 FOLH1 FOLR1 FOLR2 FPR3 FRS2 FSHB FSHR FUT3 FXYD5 FZD1 FZD2 FZD5 FZD6 FZD7 FZD8 FZD9 GAB1 GALP GALR1 GHRHR GHSR GIP GIPC3 GIPR GLP1R GLP2R GLRA2 GLRA3 GNA13 GNA15 GNAI3 GNAQ GNAT3 GNB5 GNRHR GPC3 GPHA2 GPHB5 GPM6A GPNMB GPR17 GPR18 GPR26 GPR3 GPR31 GPR34 GPR35 GPR37 GPR39 GPR52 GPR6 GPR61 GPR62 GPR63 GPR78 GPR84 GPR87 GPX1 GRAP GRB2 GREB1 GRHL2 GRIA2 GRIA4 GRIK1 GRIK2 GRIK4 GRIK5 GRIP2 GRK4 GRK6 GRM1 GRM3 GRM4 GRM5 GRM6 GRP GRPR GSAP HAP1 HCAR1 HCAR2 HCAR3 HCK HCST HEBP1 HELZ2 HIP1 HMGB1 HMGB2 HMOX1 HRG HRH1 HRH2 HRH3 IAPP ICAM1 ICAM3 IFIH1 IGF1R IGF2 IGSF1 IHH IL1R1 IL1R2 IL2RA IL2RB IL2RG IL4 IL5RA ILDR1 INSL5 IPO4 IPO5 IPO7 IPO9 IRF1 IRF7 IRS4 ITCH ITGAV ITK ITPR2 ITPR3 JAG1 JAK2 JAML KAT2A KAT6A KCNA1 KCNA2 KCNJ6 KCNK2 KCNQ2 KCNT1 KCNT2 KCP KCTD8 KDM3B KISS1 KIT KLK14 KLRB1 KLRD1 KLRG2 L1CAM LAIR1 LAMP1 LAMP2 LAMP3 LAT LCK LDLR LEP LGI1 LGR6 LIME1 LIMS1 LIN7B LINGO1 LMTK3 LPAR1 LPAR2 LPAR3 LPAR4 LPAR5 LRRC15 LTK LY6E LY6H LY75 LY9 LYN LYNX1 LYPD1 LYPD3 LYPD6 MADD MARCO MASP1 MC1R MC3R MCHR1 MCHR2 MED1 MED13 MED14 MERTK MET MIB1 MIB2 MMRN1 MRAP2 MS4A1 MS4A7 MSLN MSMB MSRB3 MST1R MUC1 MUC16 MUC5AC MYD88 MYLIP MYO6 MYO7A NCAM1 NCK1 NCOA2 NCOA4 NCOA6 NECTIN4 NET1 NETO2 NEU1 NGF NLGN2 NLRP3 NLRP9 NMBR NMS NMU NMUR2 NOS3 NOTCH3 NOTUM NPFF NPY1R NPY2R NPY5R NR0B1 NR0B2 NR1H4 NR2E3 NR2F6 NR4A1 NR4A2 NR5A2 NRBF2 NRG2 NRG3 NRG4 NRIP1 NRP1 NRROS NSG1 NTRK1 NUCLEOLIN NXPH1 NXPH4 OLR1 OPN5 OSMR OTOF OXER1 OXGR1 P2RX4 P2RX6 P2RY1 P2RY2 P2RY6 PAGR1 PAK4 PAK5 PALM PAQR5 PAQR6 PAQR9 PDGFC PDYN PEA15 PENK PER1 PEX19 PHB2 PICK1 PIDD1 PILRA PILRB PLAC1 PLCB1 PLCB3 PLCG2 PLIN3 PMEL PNOC PNRC2 PODXL PPARG PRAME PRLHR PRLR PROK2 PROM1 PROX1 PRR7 PSCA PTAFR PTH1R PTH2R PTK7 PYY RAB26 RAB7B RACK1 RAMP1 RAMP2 RAMP3 RAN RAPSN RARA RARG RBAK REEP2 REEP3 REEP4 REEP5 REEP6 RET RFFL RGS17 RGS2 RHOA RHOC RHOD RIC3 RIGI RIPK2 RNF43 ROBO2 ROBO3 ROR1 ROR2 RSPO1 RSPO2 RSPO4 RTP1 RTP3 RTP4 RXFP1 RXRG RYR1 RYR2 S1PR2 S1PR4 S1PR5 SAA1 SCTR SDC1 SFRP1 SFRP2 SGK2 SGK3 SH2B1 SHC2 SHC3 SIN3A SKIL SLAMF6 SLAMF7 SLC34A2 SLC39A6 SLC3A2 SLC44A4 SLIT1 SLIT3 SLITRK6 SMS SNTB1 SNTG1 SNTG2 SNX2 SNX4 SNX6 SP100 SRR SSR1 SSR2 SSR3 STAB1 STAT1 STEAP1 STK3 STK4 STRC STRN TAAR1 TAAR6 TAAR8 TACSTD2 TAMALIN TECTA TFRC TGFA TGFB2 TINAG TLR1 TLR2 TLR3 TLR4 TLR5 TLR7 TLR8 TM4SF1 TMC8 TMED2 TMED9 TMEFF2 TMIE TNFRSF17 TNFRSF8 TNFSF8 TPBG TRAF2 TRAF4 TRAF5 TRH TRIP6 TRPC1 TRPC3 TRPC5 TRPC6 TRPC7 TSHB TUB TWSG1 TYRO3 UBE3A UCN3 UNC5A UNC5B UNC5C USH1C UVRAG VAMP7 VAMP8 VASP VCAM1 VCP VEGFC VEGFD VIP VIPR1 VPS4B VTA1 WASF1 WASF2 WASF3 WASHC1 WDR19 WHRN WIPF2 WNT1 WNT11 WNT16 WNT2 WNT3 WNT3A WNT5A WNT7B WNT8A XCL1 XCL2 XCR1 XIAP XPR1

Column: pone.0296511.s005.xlsx-BRCA_vs_Prostate-HugoSymbol
Genes (645): AAGAB ACE ACHE ACKR2 ACTN4 ACVR1 ADAM2 ADAM9 ADCY2 ADCY9 ADM2 ADRB1 ADRB3 AFP AGR3 AGTR1 AGTR2 AHR AIRE AKAP5 ALCAM ANXA2 AP2B1 AP2S1 APH1A APOBR APOE ARC ARRB1 ASXL2 ATAD2 B3GALT5 BCAR3 BCL10 BECN2 BFAR BID BMP10 BMP5 BMPR2 BSG BTK BTLA C1QBP C5AR2 CA6 CA9 CABP1 CALCA CALCR CALR CASP8 CASR CAV3 CCKAR CCKBR CCL1 CCL13 CCL14 CCL16 CCL19 CCL23 CCL25 CCL28 CCL5 CCL8 CCR1 CCR10 CCR2 CCR3 CCR4 CCR5 CCR6 CCR7 CCR8 CCRL2 CD180 CD1A CD1B CD1C CD2 CD209 CD22 CD24 CD248 CD27 CD276 CD28 CD36 CD37 CD38 CD3D CD3E CD3G CD4 CD44 CD48 CD6 CD70 CD74 CD79B CD80 CD86 CD8A CD8B CDH3 CDON CEACAM5 CEACAM6 CFLAR CGB3 CHMP3 CHMP5 CHST4 CLCN3 CLDN18 CLDN4 CLDN6 CLIC6 CMKLR2 CNIH2 CNIH3 CNIH4 CNOT1 CNOT6 CNR1 CNR2 COMP COPA COPB2 COPG1 COPG2 COPZ1 CR1L CR2 CRK CRYM CSF1R CSN2 CTLA4 CXCL2 CXCL3 CXCL6 CXCL9 CXCR3 CXCR4 CXCR6 DAB2 DACT2 DAXX DCAF6 DCDC2 DCTN1 DCTN4 DCTN5 DCTN6 DDB1 DDR1 DDX3X DLG1 DLG4 DLK1 DLL1 DLL3 DOCK3 DRD1 DRD4 DRD5 ECE2 EDA EDN1 EDN3 EDNRB EFNA2 EFNA3 EFNA4 EFNA5 EFR3A EFR3B ENAH ENPP4 ENY2 EPCAM EPGN EPHA3 EPHA5 EPHA7 EPHA8 EPHB2 EPHB3 EPOR ERBB2 ERBB3 ERBB4 ERBIN ESPN EVL EYA4 F3 FABP4 FADD FAF1 FAP FBN1 FCER2 FCHO1 FCRL3 FCRL4 FCRL5 FEM1B FES FFAR2 FFAR4 FGF1 FGF10 FGF19 FGF21 FGF23 FGF3 FGF4 FGF5 FGF6 FGF7 FGFR4 FKBP3 FKBP4 FLNA FLT3 FOLH1 FOLR1 FOLR2 FPR3 FRS2 FSHB FSHR FUT3 FXYD5 FZD1 FZD2 FZD5 FZD6 FZD8 GAB1 GAB2 GALP GALR1 GALR3 GAS6 GDF2 GHRHR GHSR GIP GIPR GLP1R GLRA2 GLRA3 GLRB GNA13 GNAI3 GNAT3 GPC3 GPHA2 GPNMB GPR12 GPR17 GPR18 GPR26 GPR31 GPR34 GPR35 GPR37 GPR39 GPR55 GPR6 GPR61 GPR84 GPSM1 GRB2 GRIA1 GRIA2 GRIA4 GRIK2 GRIK3 GRIK4 GRIK5 GRIP1 GRIP2 GRM1 GRM3 GRM4 GRM5 GRM6 GRM8 GRP GRPR GULP1 HAP1 HCAR1 HCK HCST HEBP1 HELZ2 HGF HIP1 HMGB2 HMOX1 HPSE HRH2 HYOU1 IAPP ICAM3 IFIH1 IGF1R IGF2 IGSF1 IHH IL1B IL21R IL2RA IL2RB IL2RG IL33 IL4 IL5RA ILDR1 IPO4 IPO5 IPO7 IPO9 IRS4 ITCH ITGAV ITPR2 KAT2A KAT6A KCNA1 KCNA2 KCND2 KCNK1 KCNK2 KCNQ2 KCNQ3 KCNQ4 KCNT1 KCNT2 KCP KCTD8 KDM3B KIT KLK14 KLRB1 KLRG2 KMT2C LAIR1 LAMP1 LAMP2 LAMP3 LAT LCK LEP LGR5 LIME1 LIMS1 LIMS2 LIN7A LINGO1 LPAR3 LPAR4 LPAR5 LPAR6 LRRC15 LRRC4 LY6E LY75 LY9 LYN LYNX1 LYPD1 LYPD3 LYPD6 MAL MARCO MASP1 MC1R MC3R MC4R MC5R MCHR1 MED1 MED13 MED14 MED6 MERTK MET MIB1 MIB2 MRAP2 MS4A1 MS4A7 MSLN MSMB MST1R MUC1 MUC16 MUC4 MUC5AC MUSK MYD88 MYH14 MYLIP MYO6 NCAM1 NCOA2 NCOA4 NCOA6 NECTIN4 NENF NET1 NETO2 NEU1 NGF NLGN2 NLRP3 NLRP9 NMB NMBR NMS NMU NMUR1 NOTCH3 NOTUM NPFF NPS NPSR1 NPW NPY NPY1R NPY2R NPY4R NPY5R NR0B1 NR1H4 NR2F6 NR4A1 NRBF2 NRG2 NRG3 NRG4 NRIP1 NRP1 NRROS NSF NSG1 NTRK1 NTRK2 NUCLEOLIN NXPH1 NXPH2 NXPH4 OLR1 OXER1 OXGR1 P2RX1 P2RX2 P2RX4 P2RX6 P2RY1 P2RY2 P2RY6 P2RY8 PAQR5 PATE4 PDYN PEA15 PENK PER1 PEX19 PICK1 PIDD1 PILRB PLA1A PLAC1 PLCG2 PLIN3 PMEL PNOC PNRC2 PODXL PPARG PPID PRAME PRG4 PRLHR PRLR PROK1 PROK2 PROM1 PRR7 PSCA PTAFR PTH1R PTH2R PTK7 PYY QRFPR RACK1 RAMP1 RAN RARA REEP3 REEP5 REEP6 RET RGS17 RGS2 RGS20 RHOA RHOC RHOD RIC3 RIGI RIPK2 RNF34 ROBO2 ROBO3 RSPO1 RSPO2 RTP1 RTP3 RTP4 RXFP1 RXRG RYR2 SAA1 SCRT2 SCTR SDC1 SFRP1 SFRP2 SGK3 SHC2 SHH SIN3A SKIL SLAMF6 SLAMF7 SLC34A2 SLC39A6 SLC3A2 SLIT1 SLITRK6 SNTB1 SNTG1 SNTG2 SNX2 SNX27 SNX3 SNX4 SNX6 SRR SSR1 SSR2 SSR3 SSR4 SSTR2 STAB1 STAT1 STEAP1 STIP1 STK3 STK4 STRC STRN SURF4 SYT1 SYTL1 TAAR6 TAAR8 TACSTD2 TAMALIN TBK1 TBL1Y TFRC TGFA TINAG TLR1 TLR3 TLR5 TLR7 TLR8 TM4SF1 TMC1 TMED2 TMED9 TMEFF2 TNFRSF17 TNFRSF8 TNFSF8 TNPO1 TPBG TRAF2 TRAK1 TRH TRIP4 TRPC1 TRPC4 TRPC7 TRRAP TSHB TUB UBE3A UCN2 UCN3 UFL1 UNC5A UNC5B USH1C UVRAG VAMP7 VAMP8 VCAM1 VCP VDR VEGFA VIP VIPR1 VIPR2 VPS4B VTA1 WASHC1 WIPF2 WIPI1 WNT1 WNT16 WNT2B WNT3 WNT3A WNT5B WNT7B WNT9A XCL1 XCL2 XCR1 XIAP XPR1
